Source: Rummagene, which extracts columns of genes from supplementary tables. Genes are given as human symbols even where the study used another organism, and not in the table's order.

Genes (17): TTI1, TNRC18, WTAP, RAD50, MTA2, CTNNB1, EIF4G1, PHF5A, KLHL30, SERBP1, SUPT7L, KRT80, INTS1, DROSHA, TMED9, AMER1, PPP2R1A
Column: CAM4-9-5948-s004.xlsx-Additional_file_2-Unnamed_1; CAM4-9-5948-s003.xlsx-Plan1-Unnamed_1
Caption: not detected in the baseline or any subsequent body fluid sample (Figure 2; Table **S4**)  Table S4  Click here for additional data file

Paper: PMC7433816
